Gene lists read by software from the paper's tables and supplementary files (Rummagene). Names were converted to human gene symbols, whatever the organism studied; row order is not kept.

Genes (8): BGLAP, DSPP, SPP1, PPARA, GAPDH, LPL, SDHA, UBC
Column: 13287_2022_Article_2790.nxml--Primer
Caption: The investigated genes for undifferentiated GSCs were GHRU, GHR**1**  Primers sequences (target genes and housekeeping genes)ALPDSPPGAPDHGH-R1GH-RULPLOCNOPNPPARSDHATGFß-R1UBC

Paper: PMC8951723
